Paper: PMC4380852
Source: Rummagene, which extracts columns of genes from supplementary tables. Genes are given as human symbols even where the study used another organism, and not in the table's order.

Column: v1.xml-Table_2-Gene_Symbola
Genes (41): ACTB, ACTN4, ANXA2, CASP1, CBR1, CKAP4, CRABP2, CSTB, CYB5R3, DSP, EIF6, ENO1, FKBP4, FLNA, GAPDH, GSTK1, HMGB2, HSPA8, HSPB1, IQGAP1, ITGB4, KRT14, KRT16, KRT5, KRT8, LMNA, NDRG1, PDCD6IP, PKP1, PRDX2, PSMB1, S100A8, S100A9, SERPINB13, SPTAN1, TF, TRIM29, TXN, UQCRC1, UQCRC2, VCL

Column: v1.xml-Table_4-Unnamed_0
Genes (7): DSP, KRT14, KRT16, KRT5, KRT6B, PKP1, TRIM29
